Paper: PMC10098114
Gene lists read by software from the paper's tables and supplementary files (Rummagene). Names were converted to human gene symbols, whatever the organism studied; row order is not kept.

Column: fmed-10-1144182.nxml--Upregulated_DEGS
Caption: separately. We have also displayed the top 20 upregulated and downregulated protein encoding DEGs (**Table 2**)  Top 20 upregulated and downregulated protein encoding DEGs (p < 0.05) in ultrasound-treated vs. sham-treated woundsPLA2G2AMT3GGT3PEXTL1RTBDNCA9TM4SF5RORAPGM3AWAT1CYP21A2KIF5ACEP290SIM2USP51CGREF1OR2T7TMEM191CRALASLC8B1Downregulated DEGsPHACTR3HGDMED12LGP9ACSM3AK8PISDMID1SIX2CACNA1IIFIT1BGPA33PLB1KCNQ5CDC25AAPOBEC3HRUFY4P2RY12CLEC1BUBE2V1
Genes (39): PHACTR3 TMEM191C EXTL1 KCNQ5 UBE2V1 RTBDN PISD MED12L IFIT1B CGREF1 CDC25A SIM2 PLB1 SLC8B1 KIF5A SIX2 OR2T7 MT3 APOBEC3H AWAT1 P2RY12 USP51 PLA2G2A MID1 RALA CA9 TM4SF5 PGM3 RORA CLEC1B GP9 CYP21A2 ACSM3 CACNA1I AK8 CEP290 GPA33 HGD RUFY4
